Paper: PMC5542606
Gene lists read by software from the paper's tables and supplementary files (Rummagene). Names were converted to human gene symbols, whatever the organism studied; row order is not kept.

Column: pone.0176734.s010.xlsx-Table_S7-Table_S7_Association_between_experimentally_validated_target_genes_of_the_significant_miRNA_and_case_status
Caption: in our data, and 8 were associated with case status at p < 0.05 (**S7 Table**)  Association between experimentally validated target genes of the significant miRNA and case status.(XLSX)  Click here for additional data file
Genes (238): RPS6KB1, VEGFA, FOS, CLU, E2F3, NCOA3, RBL2, PPARG, ATM, FBXO31, TGFBR1, NCAM1, SH3BGRL, PRKCD, NCOR2, HIF1A, LDHA, SLC2A3, MAP3K12, TAB2, MCM3, FOXN3, EFNA3, LPP, MYB, KLF4, ABCG2, TCF3, LIMK1, SIRT1, KCMF1, PURA, CDK6, DDX3X, HSPA1B, BNIP3, PPARA, PLAG1, BCL2, APC, ESR1, PTEN, PDLIM7, KRAS, SOX5, CCND1, GATA6, MRE11, VMP1, MAPK1, MEF2D, FGFR1, CRKL, WEE1, JAK1, CHUK, CCNE1, ATXN1, MNT, TCEAL1, ZNFX1, PROM1, LDLR, BMP2, MAP7, BMAL1, SMAD4, XIAP, TMEM184B, CCND3, DUSP5, CPEB2, ARL2, IGFBP3, TFRC, E2F1, CRIM1, TIMP1, PBX3, BCL10, PPP3CA, RECK, BACE1, TSPYL2, HMGA1, BMPR2, MAPK9, MYLIP, TGM2, TP53, DUSP6, NLK, PPM1D, GPR137B, CDKN1A, INPP5A, ALDH5A1, TNFSF12, CASP7, RALA, ADAR, UCP2, RAP1B, HSD17B1, DNMT1, MN1, TGFB1, ISCU, STAT3, AHR, RAC1, HOXA1, REPIN1, NABP1, PTPN22, SMAD7, ZYX, RAF1, KAT2B, EHD2, PTPN23, FASTK, DNAJC27, ATG2B, HIPK2, HIPK3, CCND2, PTPN2, ICAM1, BIRC5, CLCN3, IFITM1, TP53I11, HRAS, E2F5, DIMT1, RUNX1, FOXP3, CCNT2, SDHD, BMI1, CDC25A, CDKN1B, PTPN11, MDM2, CAPRIN1, CARM1, DDIT4, CDS2, ZBTB4, RAD52, EGR2, RET, TNF, HOXA5, MYC, PTPN1, TBC1D2, CADM1, ROCK2, SIRPA, SLC6A4, APP, DICER1, ACVR2A, TGFBRAP1, TIMP2, FGFRL1, IGF1R, ZNF763, FAS, SOCS6, RBL1, DDAH1, ITGB8, SOX6, TGFBR2, BCL2L11, YAP1, PTBP3, RICTOR, FOXO1, KLF6, PTGS2, CD4, PTPRO, RUNX3, NOTCH1, NPAT, SMURF1, PIM1, RB1, TIMP3, MAFB, LRRC32, TP53INP1, AIFM3, IL18, LDHB, ABCC1, AXIN2, TPPP3, XPA, YES1, PKD2, MTMR3, BRCA1, PRDM4, MTOR, ARID4B, EPAS1, STMN1, HDGF, IFNG, HOXA9, MAP2K1, RNF2, PHLPP1, MCL1, P4HB, COXFA4, HBP1, UNG, ATG5, DMTF1, CSF1, CHEK1, HOXA10, ETV1, AKT3, NPTX1, PROX1, IL10, TERT, EIF4A1, UBE2C, GPD1L, RGS5

Column: pone.0176734.s007.xlsx-Table_S4-Table_S4_Top_transcripts_from_differential_expression_analysis_using_Ballgown_p_1x10-3
Caption: were no differentially expressed transcripts identified; results with p < 10−3 are presented in **S4 Table**  Top transcripts from differential expression analysis using Ballgown (p<1x10-3).(XLSX)  Click here for additional data file
Genes (25): RPGR, MPPE1, USP33, RPSA, NFAT5, E2F5, DOCK5, PI4KA, MGRN1, KRT23, COQ8B, KLHDC4, MT1X, CATSPER2, RALGPS2, POLR2K, ERAP2, CIZ1, RBM14, CYSLTR1, DHPS, KDM1A, LIMK2, RAB24, TBC1D10B

Column: pone.0176734.s011.xlsx-Table_S8-Unnamed_2
Caption: the 14,488 genes included in the analysis, 178 were assigned into four co-expression modules (**S8 Table**)  mRNA in each module from weighted gene co-expression network analysis.(XLSX)  Click here for additional data file
Genes (178): GBP5, CD180, ITGA2B, NIPBL, STAT1, HELZ2, STRBP, CNR2, ZNF644, CD79B, PCDH9, IFIT3, LAMP3, APOL6, TRIM22, CDCA7L, EIF2AK2, CMTM5, OSBPL10, BTLA, TUBB1, ADAR, TRIP11, CLEC17A, BLNK, XAF1, HVCN1, MPIG6B, MOV10, HLA-DOA, CXCR5, PLEKHG1, CMTR1, COBLL1, E2F5, IFIT2, TPD52, PHF3, APC, ZCCHC2, CXCL5, ARHGAP17, SAMD9L, CEP290, PARP12, PPBP, SPIB, TCF4, ACRBP, PTGS1, STAT2, RSAD2, DDX60L, MX2, CD79A, DTX3L, RFC1, ESAM, TPR, SIPA1L3, AFF3, SPARC, CD22, TMEM140, CCNYL1, FCRL2, LAP3, KMO, CD74, TCF3, BATF2, FCRLA, IFIT5, NR3C1, CEP350, RAB30, ZNF638, BCL11A, GP6, IFIT1, PCF11, ABLIM3, F13A1, PF4, MYL9, TP53TG3D, IFIH1, DDX60, HERC5, ZNF185, TREML1, PCM1, REV3L, SMC4, ZBP1, EPSTI1, APPL1, HERC6, HLA-DMB, MTURN, UTRN, GNAZ, ITGB5, GBP1, TRIM21, CLMB, TRIM5, SH3BGRL2, TRIM69, POU2AF1, RALGPS2, FADS3, CTTN, SERPING1, CD72, VPREB3, ITGB3, CLU, EBF1, PNOC, CD200, OAS3, PARP14, RNF213, LIMS1, ZDHHC23, SETD2, CNTRL, PCSK6, MS4A1, SHPRH, CD40, PGRMC1, CD19, ABCC3, PARP9, ROCK1, TAP1, FCRL1, MFAP3L, GOLGB1, GBP4, BOD1L1, PHIP, GNG11, PAX5, GGA2, CMPK2, SYNE2, NIBAN3, RESF1, NRGN, STX7, CYB561A3, PML, SWAP70, DHX58, IWS1, GNG7, IFI44L, CENPC, TNFRSF13C, PRKAR2B, ZNF276, HLA-DMA, HLA-DOB, IFI44, SYVN1, UBE2L6, SCAF11, BLK, MIS18BP1, LPAR5, VCL, IFI35, CAVIN2, CTDSPL, BANK1
